Gene lists read by software from the paper's tables and supplementary files (Rummagene). Names were converted to human gene symbols, whatever the organism studied; row order is not kept.

Genes (5): ATM, NFKBIE, NOTCH1, PLCG2, SF3B1
Column: BLOOD_BLD-2023-019609-mmc2.xlsx-Table_S2_Clinical_data-Unnamed_5
Caption: Supplemental Tables

Genes (10): ATM, BRAF, CARD11, DIS3, FAT1, NFKBIE, NOTCH1, PLCG2, SF3B1, XPO1
Column: BLOOD_BLD-2023-019609-mmc2.xlsx-Table_S3_Somatic_variants-Unnamed_4
Caption: Supplemental Tables

Paper: PMC10651867
